Gene lists read by software from the paper's tables and supplementary files (Rummagene). Names were converted to human gene symbols, whatever the organism studied; row order is not kept.

Genes (106): ADAM15, ADAM17, ADCY7, ALDOA, AMPD3, ANKHD1, AP1G1, ARMC6, ARRB2, ATG12, ATG7, BCAP31, BIRC5, BTN2A1, C1QA, CADM1, CD164, CD22, CD81, CHID1, CHIT1, CPNE3, CUL7, DCAF1, DCTN4, DGKZ, DNM2, DNM3, DOCK8, DZIP3, FANCA, FANCD2, FBXL12, FBXW11, FCGR2A, FLNA, FN1, FYB1, GAB2, GALNS, GGT1, GMFG, GPR137B, GRB10, GRN, GUSB, HERC6, HFE, HLA-A, HNRNPDL, HYAL2, IKBKE, IKBKG, IP6K2, IRF3, KHDRBS1, KLC4, KMT2E, LGALS9, LILRA2, LRRFIP1, MAP3K14, MARCHF7, MLH1, MR1, NAPRT, NMI, NSD2, NUP160, OCIAD1, ORAI2, PCBP2, PDE1B, PICALM, PIK3C3, PIK3CB, PILRA, PLSCR1, PPP2R5C, PRKAR1A, PRRC2C, PSAP, PSMC5, PTBP3, PTPRC, RBPJ, RPS6KA1, SEC31A, SERPINB6, SIPA1, ST3GAL1, STAT1, STXBP2, TAB2, TCF12, TMBIM6, TMEM106A, TNFRSF12A, TPP2, TREM2, TSPAN14, TTC7A, WNK1, YES1, YTHDF3, YWHAZ
Column: 41467_2022_31220_MOESM4_ESM.xlsx-SE_events-geneSymbol
Caption: in WAS-iMPs, KO-iMPs and WASP mutant B cells, including those in CTTN, SENP1, and PCBP**2**  Supplementary Data 2

Genes (77): ADAR, ARF6, ATP5F1A, BLTP2, CAD, CCDC137, DDX17, DHX9, DNAJC10, DSC1, ENO1, GLYR1, GSTP1, H1-1, H1-6, H2BC1, H3-4, H3-5, HADHA, HNRNPA2B1, HNRNPH1, HNRNPH2, HNRNPR, HRNR, HSP90AB1, HSPA1A, HSPA6, ILF3, IQGAP1, KRT4, LGALS7, LMNB1, MCM10, MEF2A, MEF2C, MEF2D, MTHFD1, MYL6B, NOP58, NUCLEOLIN, PCBP2, PCBP3, PFN1, PRDX1, RAB11FIP1, RBM14, RBMX, RPL18, RPL36, RPL6, RPL7A, RPL8, RPLP0, RPS13, RPS2, RPS3, RPS3A, RPS6, SERBP1, SERPINB12, SNRNP200, SNRPD2, SRRM2, SUPT16H, TAF15, TCP1, TIAL1, TOP1, TOP1MT, TOP2A, TOP2B, TPM4, TUBB2A, TUBB2B, VIM, WAS, WIPF1
Column: 41467_2022_31220_MOESM5_ESM.xlsx-Whole_cell_Partners-Gene_Symbol
Caption: partners of WASP, including SMARCA5 (mean spectral count (SC) 6, mean sequence coverage (SeqCov) 5.**3**  Supplementary Data 3

Genes (124): ACIN1, CCAR1, CCAR2, CD2BP2, CELF2, CIRBP, CPSF1, CPSF2, CPSF7, CSTF3, CTNNBL1, DDX23, DDX39A, DDX39B, DDX42, DDX5, DHX15, DHX38, DHX9, DNAJC8, EFTUD2, EIF4A3, ELAVL1, FUS, GTF2F2, HNRNPA0, HNRNPA1, HNRNPA2B1, HNRNPA3, HNRNPC, HNRNPD, HNRNPF, HNRNPH1, HNRNPH3, HNRNPK, HNRNPM, HNRNPR, HNRNPU, HNRNPUL1, IK, KHDRBS1, KHSRP, LSM3, LSM6, LSM7, LUC7L, LUC7L2, LUC7L3, MAGOH, MBNL1, NCBP1, NCBP2, NONO, NUCLEOLIN, NUDT21, PABPN1, PCBP1, PHF5A, PIK3R1, POLR2A, POLR2B, POLR2C, POLR2E, POLR2H, PPIG, PPIH, PRMT5, PRPF6, PRPF8, PSPC1, PTBP1, QKI, RALY, RAVER1, RBM15, RBM25, RBM39, RBM8A, RBMX, RPS13, RRAGC, SART3, SF1, SF3A1, SF3A3, SF3B1, SF3B2, SF3B6, SFPQ, SMU1, SNRNP40, SNRNP70, SNRPA, SNRPB, SNRPC, SNRPD2, SNRPD3, SNRPF, SNU13, SNW1, SRRM1, SRRT, SRSF1, SRSF10, SRSF11, SRSF2, SRSF3, SRSF4, SRSF5, SRSF6, SRSF9, SYMPK, SYNCRIP, THOC6, THRAP3, TIA1, TRA2B, TSLIG3B, U2AF2, U2SURP, USP39, USP4, ZNF326, ZRANB2
Column: 41467_2022_31220_MOESM3_ESM.xlsx-Sheet1-Gene_symbol_Spectrum_counts
Caption: upregulated SFs in the upregulated genes is statistically highly significant (P < 3.607 × **1**)  Supplementary Data 1

Paper: PMC9233711
